Paper: PMC9241446 (part 32 of 50)
Source: Rummagene, which extracts columns of genes from supplementary tables. Genes are given as human symbols even where the study used another organism, and not in the table's order.

Column: DataSheet_1.xlsx-Supplementary_file_1-Unnamed_109
Caption: R-packages limma (28) and clusterProfiler (29) respectively. The gene set libraries for GSEA ( **Supplementary File 1**)  Gene set library for GSEA  Click here for additional data file
Genes (395): PDGFRB, PGAM2, ITGAX, SKP1, TUBA4A, AREG, RACK1, FOXJ1, DVL3, CHUK, BMP4, CLTC, PRP4K, TK1, PTBP1, KIT, HYAL2, CCL18, THY1, CCL2, PSMA1, LIFR, ZNF468, AMBRA1, SENP8, CRP, DRD1, GPR32, CTSH, RAB9B, NUDT2, SLIT2, CSNK2A1, C1QA, CD40, NOL3, CDKN2A, CSNK2A3, GRIN1, LAMTOR1, MRPL32, DYNLL1, A4GNT, OCIAD1, FRYL, GABRB3, CAMKK1, RPS6KB2, OR5D13, AGO2, CCL19, ETV1, NDUFB3, PARP3, PPM1B, EPHB2, PDE4D, NKRF, SWSAP1, PSMD10, SLC25A19, GTF2A1, SLC18A3, PRKAG2, SMARCD3, REST, TSHR, CPS1, DIAPH1, PSMB4, NRXN1, NDUFA13, TAS1R2, STK17A, ELOVL3, YWHAQ, TEAD2, NLGN3, CD86, DDB1, SYT15, C1S, COA1, SETD2, SERPINB9, CDK6, PTPN6, LAMTOR3, UGT1A9, EDAR, MAP3K3, SLC25A5, DISP3, HOXD11, SINHCAF, OR5T2, LEPROT, MEF2C, PALM2AKAP2, RLIM, PYCARD, CASP7, YPEL5, AKAP13, COL4A4, RND2, CAB39, CDC42, APOA1, JARID2, EGLN3, ZNF580, RTN4R, NFKBIA, FER, XDH, PPP3CC, AXL, SLURP1, SPTLC1, RPS10, LLGL1, AURKA, CFL2, PPM1D, PTPRJ, ARF4, SLC39A14, OR8K3, IFNK, ITGA10, PPP3R2, ADAMTSL1, HCRTR1, DRD5, FGR, THNSL2, HDAC2, PLCB3, NDUFB5, SRSF1, HNRNPA1, RPA3, DCDC2, RAF1, GAS6, KNG1, CHCHD1, EIF5B, MRPL35, MLYCD, CTSD, SUDS3, EFCAB7, MFN2, RAB14, DOK2, PSMA2, KDM1A, RPS6KA1, XAB2, RABIF, RAC1, ADAM8, SPTBN1, SMNDC1, SLC8A3, NELFCD, RNF146, CDK1, DDIT3, TRIM21, ATP2B3, PF4, ATP6V1G3, DMD, BMPR2, RAB7A, FAM20A, RECQL5, MDM4, CBR4, YTHDF2, TRADD, TGFBR2, DOCK10, PCLO, NLRP12, BTG2, CPSF6, CLDN20, NLGN2, CHRNB1, MAST4, MTOR, RBM4B, CXCR2, RAB31, TIMM10, TNF, CXCL12, GNL2, KAT2A, DCTN1, SYVN1, MKNK2, BHLHE40, TIAM2, NDE1, XPO1, BGN, SIPA1L1, RNF123, PSMA3, RAP1B, MDFI, WNT2, MID2, CCNE1, ZBTB16, VPS35, ZNF239, TNNI3, MYH8, RTN4, PTGER1, PLA2G1B, PIK3C2A, PINK1, SPIN1, DEFB126, PSMA8, SRSF4, MSTN, CD55, RAB23, USP7, PIAS3, PIGU, TNFRSF1A, CXCL13, FGF2, RAB10, GRM8, BID, PSMB8, ZNF622, RBM8A, NLRC3, KRT33B, RBM22, NCK1, TAF10, FPR2, CPT2, ATM, CASP3, SLC44A4, MELK, STOML2, ANKRD6, DIABLO, ARHGEF1, SMG8, PDE3A, ITPR3, ATP2A3, SNX10, AKR1B1, AGPAT3, RPS17, SCN5A, MMP9, LILRB1, TLR3, P2RX4, MCRS1, HEXB, RAB36, DAPK3, TRIM22, EGFR, PLCB4, BCAT1, JAK2, PCDHB13, RNF125, SERPING1, CDC40, EIF4E2, AP2A1, GLRA1, PLOD2, ITPR2, POLDIP3, PSMA7, RIPK1, NEDD1, CLN8, ERI1, KLF4, RAMP2, TNP1, CP, RPLP0, IFNB1, PRMT1, ROCK1, AEBP1, ITGAL, RARG, POLR2L, RPS19, LY96, NFATC2, RFTN2, WWOX, VPS4B, RSRC1, RBL2, LCK, BRD2, RTP4, MYO1C, MBD4, WNT7B, IKBKB, FMNL2, OR5T1, AGO1, MAP3K2, F8, RALBP1, TNFRSF10C, HRAS, CANX, ATXN1, NUP188, IL22, ARHGEF5, JAK1, CITED1, GSK3B, MAD2L1, CD74, WNT8B, RAB13, LGR4, RAB29, FXR1, UBA52, NFATC3, MEF2A, PAK4, SRSF7, TFB1M, THRA, SPPL3, STAT2, RELA, SMCR8, OBI1, MAPK1, COX4I1, CYCS, FRZB, TANC1, SH3PXD2B, CTNNB1, IKBKG, NDUFA9, VRK2, RIC1, B4GALT5, WBP2NL, FOSB, GSK3A, CDKN2B, ACVR1B, PTS, NTRK2, PRMT5, PNO1, PACSIN3, PKN1, ENPP1, PKD1, RPN2, ENSA, HTR2C, WWP1, HS3ST1, POLR2J, PIK3CD, MAPK3

Column: DataSheet_1.xlsx-Supplementary_file_1-Unnamed_110
Caption: R-packages limma (28) and clusterProfiler (29) respectively. The gene set libraries for GSEA ( **Supplementary File 1**)  Gene set library for GSEA  Click here for additional data file
Genes (388): C1QB, RPS27A, SLC16A6, POLR2K, MAPK9, PSMD13, GRM7, TICAM1, AHSG, ABCG2, TANK, RPS10, PPIF, GTF2A2, CAMK4, ADCYAP1, B3GNT6, LRSAM1, HAND2, CIC, HERPUD1, TRADD, TRIM21, TAOK2, SSRP1, PACSIN1, ZNF34, SRSF2, CCL5, MBD1, GCFC2, CDKL2, CXCL12, SMG9, FER, FYN, VEGFA, SNRPF, NDUFA8, UFD1, ASIC2, SNX9, KLK4, SKOR1, OR8K1, COL5A2, STX3, LIMD1, CYP17A1, ROR1, RAD51, CEP41, IDUA, ZNF358, TEAD1, RPS15A, NDUFB8, WNT8B, PPP3CB, ITGAV, CIRBP, LYZL1, SRSF10, CLN3, PSMB1, CTSS, TSPAN14, CD55, PAK3, CWC15, F8, ACADVL, EIF4E, FMNL3, TRPC1, CSF3, KDM2B, TNNI3K, CHUK, ELAVL1, CD40LG, PTEN, RBPJL, DAPK3, FGD4, GTF2H1, PLCB3, PTGS2, PIK3CB, MYOD1, OR5AL1, FOXA1, CCR3, SRC, PLPPR5, UBE4A, CLTB, BMPER, SLC39A13, FHL1, NDUFB11, GAD1, TNKS, TBC1D16, MAPK7, UBE2E2, CD109, TGFB1, SUMF1, ZDHHC20, ARF1, TEAD3, FSTL3, RASGRF2, CRK, SENP5, NRP1, LUC7L2, PRR5L, NR1H4, ILK, CXCR1, PELI2, PDLIM5, DBN1, NF1, SGSM3, CXCR4, AGRN, EEA1, CENPT, PPARG, DDX49, ABI1, MALT1, NPM1, CSNK2A3, CD38, GRIK5, SETSIP, CA12, FAM20B, ATP6V0E2, PIDD1, CCL17, EEF1E1, TMOD3, WNT1, FGR, KANK2, PDE3B, HIPK2, TOR1B, LETM1, ZC3H12A, MC5R, STAT1, MYO1C, KAT5, PPP1CA, PHLPP2, POFUT1, CCL3L1, TERF2IP, WHAMM, TLR4, RAC1, CDKAL1, COL4A6, PSMB5, CNOT6, HRAS, ROPN1B, LURAP1, ZNF225, BCL2L11, ATP2B3, RPS6KA3, BIRC2, RRAD, MARF1, PPM1D, RDH11, PTPRM, CACNG7, LARS1, ARHGDIA, PSMD12, RPS6KA1, APOA1, PSMA8, PSMA4, SNX1, SPTBN4, PPP2R3A, HDAC4, WNT4, RACK1, MYH7, HCLS1, PTPRJ, LTF, PPP2CB, RTN4, RIT2, ERI1, ADM, DLX5, KRT28, RARG, PDGFRA, PPP1CB, RPL10A, NUDT16, GC, SELENOS, NFX1, RAPGEF2, NPDC1, PIK3R3, PPP2CA, IRAG2, TARDBP, CSF2, FOS, BHLHE40, CD40, IAPP, PMPCA, TCIRG1, AKR1B1, CCL2, HEY2, SULF2, ROBO1, ITPR2, COL6A1, TAF8, JAK2, ANKRD1, PICK1, SIPA1L2, HDAC9, IRF9, CD36, ADD2, TRIM27, MAP4K4, VKORC1, ELMO1, MRPS9, PSMA7, RAF1, FLT3, ARHGAP42, TGFBR1, THY1, BTG2, ERBIN, GLRA2, CCNB2, DCK, ROCK2, RSPO1, CASP3, SMPD4, CAMKK2, DRD1, PSMA1, C1R, WDR36, KIDINS220, ITPR3, KLHL8, SOS2, FGF3, TIMELESS, RAB6C, ELP3, RAC2, PIGW, PINK1, CRB3, MYH14, ARF6, AGPAT4, PCDHB11, TASP1, CCL16, PTPN11, RAB31, NDE1, SBNO2, ZBTB17, MYOG, YWHAE, SYT14, FBXO32, SHH, DOK5, FLNC, P2RX3, PSMA3, COPS5, IRF7, INVS, FADS1, AP3S1, TLE5, CHI3L1, PAX7, H2AX, PXYLP1, ATP2A2, TCAP, PRKAG2, CXCL2, UGT1A8, FLCN, RB1CC1, PPP2R3C, ZDHHC1, CCL11, GABRB2, PLEKHO2, AGT, UBE2S, SLC25A15, SLC8A3, MAP3K1, INS-IGF2, ATP1B3, FBLN1, IFNB1, CTDSP1, EARS2, MAPK1, MAP4, UBE2E1, DRD5, ANXA11, LAMTOR2, BCKDHB, NEDD4, F2RL1, DHPS, CIITA, LMTK2, GRHPR, RPL38, STAT3, MRPL37, ERBB3, UBA52, SPAG16, MRPL36, NIBAN1, F2RL3, SLCO4C1, TAL1, GSTP1, PSMA6, MAPKAPK2, DRD4, EVL, TNFRSF10B, KIT, POLD4, SMG1, ROCK1, ADAM22, TNF, CAMKK1, RPS6KB1, ENPP2, SEMA4F, DNPH1, WNT8A, BHLHE41, ADAM15, U2SURP, SLC44A5, RPLP2, RNF152, ABLIM1, YWHAZ, TOP2A, PDGFRB

Column: DataSheet_1.xlsx-Supplementary_file_1-Unnamed_111
Caption: R-packages limma (28) and clusterProfiler (29) respectively. The gene set libraries for GSEA ( **Supplementary File 1**)  Gene set library for GSEA  Click here for additional data file
Genes (382): PSMB6, WNT4, NEDD8, LILRA2, NLGN3, SLC44A4, CXCR4, PLA2G1B, IGSF5, AXL, PDGFRA, RPL38, SLC43A3, KCNQ2, NF1, CLTA, PKD2, UGT1A5, WFIKKN2, JAK2, PSMB8, CD59, CCDC85B, CAMK1D, CDC25C, PSMB7, PTRH2, ABI1, ILF3, BCL2L11, TGFB2, CDC42, MAPK9, CTSC, TAOK2, IDE, RAC1, MAP3K2, SDC4, PPP3CA, RAB7B, TAP1, PDPK1, AGO2, PELI2, MBD1, SMG6, PSMD14, TEAD4, CA6, PTCH1, SLCO3A1, MAPRE3, SUMF2, ATP2A1, SLC17A9, BEND6, NR1I2, TEC, MRPL35, FXR2, RAC3, PIK3R3, IKBKG, MYEF2, PSMA1, OLFM1, ATP2B2, SNX12, RPLP1, RTP1, SERTAD1, BCL9, PAK6, CTDSP1, VHL, NUP160, SNX4, TCHP, RPS4X, DYNC1H1, ABLIM3, KLF7, SMPD3, GTF3C4, VPS35, PLN, PSMA8, ZDHHC22, SPTLC2, TP53, HRG, KIT, ENPP1, SOS2, SKIL, MSLN, CRK, SORBS1, SFI1, MBD4, RPS19, GAS1, SPAG11B, YWHAB, SLC17A6, P2RX2, ADM, MAPK7, TNFRSF13C, MPI, CX3CL1, HRAS, USP33, CHRNE, CD55, APRT, UBE2T, C2CD5, GP1BA, PLCB1, MAGI2, LLGL1, RELB, NEUROG1, CXCL1, CTSG, ARF3, CRLF2, U2AF2, WNT9A, PSMA6, ANAPC5, SHARPIN, NOG, RAB8A, DLC1, SDHB, DRD2, XAB2, DEPTOR, RPS6KA2, APBA1, CEP131, DCPS, PCDHB10, ITPR3, UTP14A, SYT13, ICOSLG, F2, S100A9, PIK3CG, SRSF11, NEDD4, BCAP31, WNT7A, NRXN3, UBE2E3, SRSF5, POLR2D, NLRP14, PPP1CC, ANGPTL4, MCL1, VTCN1, NLRP11, ALMS1, PCK2, ATF6B, AIM2, PCDH8, ABCD1, GTF2H2, ECM1, PELI1, SH3BP1, NDUFB10, MAST3, B4GALT6, IKBKB, YWHAG, LRRK2, AAK1, OR4S2, RPL13A, POLB, GPHA2, TNFRSF10A, STAP1, ZNF35, EPG5, CDC25A, PAH, PPP2R1B, AP4E1, HEY1, GTF2F1, NUDT21, HYAL3, ZNF223, PTK2B, MRPL34, DMRT1, BTG1, DVL1, RPS6KA5, APC2, SLC25A14, BMP2, ING1, LAMTOR3, PIK3R2, FAF1, HCLS1, CSF2, NDUFB4, ADD1, SLC25A4, PPP1CB, MAPK1, TOR1A, NLRC3, SLC9A6, IL21, FAS, CCND3, RASGRF1, FBXL14, UGT1A7, PARP1, CNOT7, POFUT2, TEAD2, PIAS2, TGFB1, RAB1A, ZNF224, ADRB1, JAK3, PSMA5, RIC3, CACNG8, TAOK3, SLC44A2, IL33, TNKS2, ADAM10, HLA-DQA2, PAX8, PLP1, SPTBN5, HIP1, PPIA, ROBO2, FBF1, FLT1, DEFB125, PCP4, UBAP1, AURKA, BCL2A1, ERN1, SULF1, PARP4, AGPAT5, SHANK3, SERPINB12, PRKAG3, SENP6, AMIGO2, MAPK3, CCL16, IL6ST, PTPN2, NDUFV2, CCNB1, CREBL2, LOXL1, SLC25A37, MMP9, CCT4, BIRC3, BRCA1, VWA2, PIK3CA, CDKN2A, MEF2D, POLR2L, EDAR, FADD, COL5A1, DOK6, KLF4, CAMK2G, IFT57, C1QA, ALOX15, METTL3, TEAD1, NDUFA9, HDAC1, MRPS12, PDE11A, MCOLN2, PPP1R15A, UTP25, KRT33A, MIOS, ZNF235, TBC1D32, PTHLH, TGFB3, FGF4, PSMA4, PEA15, CYCS, GH1, RPS12, CD83, RUNX1T1, MAP2, CLN5, DPP6, GZF1, BCL2L10, MAPKAPK3, SYNGR1, COL6A3, PIK3CB, FGF21, PACSIN2, RAPGEF3, HBB, CTDSP2, PICK1, RTN4, PTGER2, MYO6, MAD2L1, STX4, RPS15A, CAMK2B, DAD1, VEGFA, RSPO2, CLCF1, FOS, ATP6V1G2, SLC18A1, GOLPH3, DDX3X, GPR149, ROCK2, PROX2, SERP1, TANK, DVL2, ITCH, PRICKLE1, EIF5B, RPA1, DYNC1I2, GSK3B, EIF4B, STAT3, MYO1C, CLDN24, AP3D1, SNX6, RPS6KB2, ALDOC, NUP62, PALLD, PRKAG2, STX2, BMP8B, RARB, UBE4B, CTF1, RARG, OR14A16

Column: DataSheet_1.xlsx-Supplementary_file_1-Unnamed_112
Caption: R-packages limma (28) and clusterProfiler (29) respectively. The gene set libraries for GSEA ( **Supplementary File 1**)  Gene set library for GSEA  Click here for additional data file
Genes (376): ATP6V1G3, CCDC8, SLC18A1, ABCD2, FPR2, TF, PPP3CB, LY6E, OSBP2, RLIM, KCNQ3, PIK3CA, WNT8B, THEM6, RPS6KA6, LOXL2, ADIPOQ, ITPR1, FGF5, ZNF587, TELO2, NIBAN2, SCAI, AVP, DOK4, IHH, GLI1, CCL8, CTSW, TSC2, GRN, ZDHHC23, RACK1, SDCCAG8, DHCR7, LDLR, JAK2, CD58, PTRH2, MAP3K1, IL17A, CDC25B, MBD4, B3GNT5, MEF2C, SERPINB9, ATXN3, UTP14A, EFR3B, NDUFA8, LRIT3, VLDLR, SPAG9, HNRNPUL1, TGFB1, ZDHHC20, FUBP3, APPL1, EEF1A2, ADCY10, PIK3R3, SYNGR2, CASP12, GSS, ADAM9, RNF145, IL17D, ETV4, NQO1, BAMBI, CLDN7, SLC8A2, ADAM17, XCL2, MYOC, WWP2, GSK3A, NR1I2, LRRC66, ADAMTSL4, DCPS, AP4M1, ATR, ACVR1B, OR5B3, NLGN4X, RAC1, SHANK2, RAB1B, HMGB2, TOP1, DVL2, TRIM37, AKAP10, VRK1, CAMKK2, VPS35, WNT1, SLC18A2, CDK4, PKM, STAT3, ZFP37, RPS6KA3, INTU, NUDT9, C1R, DFFB, CNOT8, ASAP1, ADRB2, ADRA2C, ALDH18A1, SPTLC1, NPM1, CDKN1A, KRT27, SNRNP40, CTLA4, NLRP10, NUFIP1, BUB1B, RPA1, BEST3, FGD6, NUPR1, NLGN1, MLXIP, F9, MUL1, SGSH, EPHB2, SEL1L, SNX18, HTR2A, PACSIN2, PLET1, CRMP1, KALRN, NLRP13, SPRY2, GRIN1, HAUS5, EVL, SORBS3, VCAM1, BMP10, ENG, TEAD3, ARIH2, IGLL5, PIK3R2, HEMGN, KRAS, CENPE, C1S, PSMB2, TBC1D22A, SLC44A5, IL34, TIGIT, ORM2, CSF1, RAB5C, MAPK8, PIF1, SEMA4F, NDUFB2, PFDN1, APC2, CAP2, SMG7, DNER, PKP3, MYH10, TMED4, XDH, UBQLN1, GAK, MYO1G, SOS1, SELENOP, MTREX, TEAD2, ARID4A, SUMO2, CHERP, LILRB2, PRUNE2, RPL37, S100A4, DENND1B, CHPF, SLC7A11, TLR4, RECQL4, S100A8, SPDYE6, F5, RAP1GDS1, NTRK2, ALKAL1, HYAL1, MAPT, MAST2, RPL18A, OR5T1, RNF31, RAB15, CFL1, MRPL28, HTT, ZFP36, NUP188, PSMB7, BRCA1, PIK3R5, PPARD, TOR1B, MYLK2, UQCRFS1, MRPL36, LSG1, PLCB1, SLF2, PELI1, TYMS, LAMTOR2, EGLN2, RNF168, ATP2B2, PPP2R3C, KLF4, TNNI3, BID, SDHAF2, OPRD1, UBE4B, WDR19, STRA6, CGRRF1, PIK3CB, NPAS2, AP2A1, DONSON, MAPK3, RAB8A, ME1, TAP2, KCNJ2, MCFD2, MELK, OR2AG1, AMIGO3, LMBR1L, NCAN, ZDHHC21, SEH1L, AKAP12, NKRF, IFNGR1, KLRD1, RUNDC1, CRK, COL6A2, UBE2V1, NDUFV1, IRF7, GPER1, MRPL42, RAD50, PLCB2, ZNF350, PAK5, THBS1, NDUFB3, PAK1, UCP1, PTCH1, ANKRD1, HDAC2, RPA2, CDK5R1, SPATA2, PSMA2, RAP1A, FAH, PDCD4, GLRA3, NFATC2, RAC3, CDKN3, LRSAM1, CD59, SIN3A, PRKAG1, ING1, POU6F2, AHSG, EPHB1, RPS27A, MAP4K5, DACT1, CD247, SH3PXD2B, BNIP3, TAOK3, BRCA2, RAPGEF3, MTOR, PCK1, ITCH, F2RL1, PLA2G1B, PSMA8, RNF126, SNRPG, SEPTIN4, TIMM9, NTF3, SIX1, MCOLN3, TMED6, HLA-DQA1, TRADD, RPS11, C1QC, NHP2, FPR1, CCL19, ATP2B1, CPLANE2, PTGER3, TAOK2, ITGA11, PSMB3, RPS6KB1, RIPK1, AGO3, ZNF234, PIN1, ABHD5, SULF2, FXR1, TCTN3, ZNF462, F2, HCRTR2, PSMD10, SAMD11, OAZ1, P4HB, IKBKG, PPP2R2D, PIK3CD, WNT2, CLU, CTNNB1, ITGB3, FLT3, RARG, REL, PRAME, INS, PIK3R6, GDF11, PABPC4, PTGER4, ADRA1D, ELOC, TGFBRAP1, LILRA1, IFIH1, P2RY11, TNFRSF13B, DDX3X

Column: DataSheet_1.xlsx-Supplementary_file_1-Unnamed_113
Caption: R-packages limma (28) and clusterProfiler (29) respectively. The gene set libraries for GSEA ( **Supplementary File 1**)  Gene set library for GSEA  Click here for additional data file
Genes (361): CITED1, DDB2, TBC1D10A, STK3, GTF2H3, IL1B, CXCR4, SIRT7, SERTAD2, TSC1, TGFBRAP1, IKBKE, SRC, HNRNPA2B1, RAPGEF2, LYAR, ITK, FLT3LG, EN1, ZNF205, SLC18A2, ROR2, BFAR, HERPUD1, RPN1, IL31, PIGP, COX6A2, RPS14, AGT, PTEN, LAMTOR5, PLCB1, WAS, EEF1A1, PIGR, PRP4K, DVL3, RDH16, FBP1, FNIP2, WWOX, CLTC, MRPL43, PACS2, SEC61B, FLT4, MRPL34, SIAH1, MYO1G, MBD4, PARP2, CCND2, SPTLC3, COL5A3, SECTM1, WNT6, TBC1D14, S100A6, ZBTB16, CCND1, PPP2CA, F2RL2, PTK2B, ADRA2B, WNT1, TCTN2, SOS2, ALKAL2, MRPS2, U2AF1, LRFN5, AGO1, DMTN, RAB8B, PLCB2, KLK3, CMKLR2, SRSF6, NPY, IFI44L, NR1I3, SKIL, H2AC20, MAPK9, MYBPH, NSMCE2, CD46, ZNF454, PSMA3, MARCHF6, ADRB2, RPL7A, PSMA8, SNX7, BAK1, SULF1, ERBB2, OR5D16, SLC7A7, ERP29, JAM3, NOS3, AHR, ZNF233, RAD9A, APOC1, ARFRP1, CDKN2B, MRPS12, IMPA1, HSP90AB1, SLC44A2, DEFB118, APLNR, MFNG, PIGW, MAPRE1, PELI2, PKLR, GSTP1, BHLHE40, CTSH, MTOR, NLRP12, ODC1, AURKA, SYVN1, LPIN2, TBP, OAZ2, INS, IDH1, CD59, CASP8, RAPGEF1, ZNF239, STK4, RAP1GAP, RAD52, PIK3R2, FOS, SUMO1, GCNT3, PLCB3, CD74, SEC23IP, UBXN1, KIF5B, GTF2B, ADRB1, PSMD11, TNFRSF14, PTPRC, CAVIN1, EOMES, IFT140, RPS4X, SYT12, UBE2N, ZNF345, KCTD6, NDUFA7, ALDH1L1, DEFB114, TAOK3, RNF135, UPP2, PTPN1, MEF2B, MEF2C, CD3E, GNRH1, EPC1, KBTBD6, TRAF7, LCP2, PSMA7, PCSK5, FADS2, VPS36, TRAK1, MAP2K2, GMEB2, PSMB4, C1QB, RAB11A, PPIF, TOMM40, PPP2R2C, INSM1, ITCH, MALT1, NRBP2, NPR1, CDC42, HTT, SPTBN2, ING5, HCLS1, SKOR2, DPYSL3, NUP188, HEY2, EP300, RSF1, CPN2, SHH, MESP1, HTR3B, CACTIN, UBE2V1, PF4, DFFB, RPS6KA2, PARP4, ADRA1B, PTPN22, HEYL, IKBKB, PAK5, OR11H4, FOXO3, CXCL10, PSMA5, CASP4, KCNJ3, NOXO1, ATP6V0E2, CLN3, CAMK2A, ADORA2B, JAK2, ADIPOQ, MAPK8, PODN, SNX1, HMGCR, TIAM1, TNFRSF11B, RRAS2, CORT, PYCARD, GTF2F2, NOS2, PDE10A, DEF6, CDK1, CTSG, PSAT1, OR4S1, RAB17, SERPINB12, PF4V1, PRPF31, TCF21, STRAP, ZNF586, CASP12, CTSS, SNRNP25, FASTKD1, MYLK3, TCF7L2, DDIT4, SCIN, ROCK1, PARK7, ATP2B1, WNT8A, FGF6, PC, ALDOB, RNF122, RAC2, FRYL, ACP3, ATP5IF1, ZFP36L1, PPIL1, RAF1, ENPP2, RTN4R, PSMA1, RHOD, LYZL2, ANGPTL8, ITPR3, CLDN6, RTP2, CDK11B, TNF, NLGN1, RPL10A, SSTR1, B3GNT4, MGARP, WNT3, PRMT1, TNFSF13B, CCL19, CLN5, BID, UBE2S, CIT, ADAM17, FCHO2, TEKT1, TAF1, F10, SDHC, FBLN5, SH3GLB1, SQSTM1, MET, LRRK2, FOXA2, GABRB1, CD63, BAIAP3, TMED10, COL6A5, TAP1, MGMT, TGFB3, RHOT1, SLC17A7, PRL, TLR7, EPPK1, KRT26, TLR3, OLR1, IGBP1, CCL2, HRAS, ZDHHC8, FKBP5, NEDD9, ITGB1BP1, POLE4, GPR149, SATB1, RASSF5, YWHAH, SGK1, ANO6, KLF4, PALS1, DHX9, POLE, EIF5B, RPL36, PTGER4, RPS27A, CASP3, ZFP30, PLEKHJ1, IFIH1, HAUS4, RAP1A

Column: DataSheet_1.xlsx-Supplementary_file_1-Unnamed_114
Caption: R-packages limma (28) and clusterProfiler (29) respectively. The gene set libraries for GSEA ( **Supplementary File 1**)  Gene set library for GSEA  Click here for additional data file
Genes (362): RNF135, SEMA3A, ARCN1, NTRK2, ATRX, LCP2, SRSF7, SEMA4C, WDR18, SNRPN, ADRA1A, EIF4E, KIF4A, PAK1IP1, MYRF, CREBL2, WNT6, EIF5B, UBA52, CD69, AOAH, UBE3A, AP4M1, RPS6KA1, STRAP, HEY1, NUPR1, CSNK1A1L, PLP1, CCNE2, ITGA6, PPIB, AP2A2, BMP8A, TBC1D22B, IKBKG, PF4V1, PIGO, ENG, WNT1, PTPRK, LITAF, ETV5, PHF8, TAF2, ATN1, KRAS, MS4A2, G6PC1, PPP2R1B, WASL, C1S, CEP250, TBC1D15, CD81, HAUS7, C1QA, SVIP, LYAR, PSMA4, KDM8, MAP4K3, ERCC4, IFNGR1, NUDT9, TAOK1, POMGNT2, BTBD6, WT1, SMG6, HIRA, AP1G1, DHCR7, FOXO4, HMGB2, LRCH1, DEGS1, RHAG, OR2AG2, TRIM22, ZNF112, PLCB4, HNF4G, COL7A1, GAD2, RNF19B, FABP1, MRPL42, VRK2, WIPF1, MC5R, RRAS, PSMA6, CCL5, HDLBP, NDUFA9, TEAD4, DDX3Y, AP1M1, CELF1, PTH1R, ONECUT1, TGFB2, SIPA1, MSH5, CHRNG, NOS2, TLR4, RIPK1, DYNLL2, ELL, PCSK7, TLR9, RBM8A, NDUFA7, PSMB8, XPO1, TNFAIP3, SAP30, JAK1, RPTOR, NTRK1, TNIK, MYO6, COX6A1, TGFB1, TNIP1, UBE2E1, WWP2, FLCN, PDE8A, PPARA, ZNF30, ACIN1, MYBL2, RPS6KA5, RAC2, TMED5, UPP1, EPHB3, SOS1, RIPOR1, SPSB4, NFYA, CXCL10, CTSL, ING4, DEFB124, ROR2, HNRNPH1, HTR2B, UGCG, CDK11A, NPR2, EP300, RPL39, PDPK1, PTN, HRG, FCHO2, BIRC5, AVP, PINK1, FADS1, ALK, MRPL41, COMP, FKBP4, TRIM38, GPRC5B, THBS4, MAPK8, TAF15, PIK3R3, GLI3, BMS1, OR5B2, CLDN5, IFT140, GRM4, MRRF, HIPK3, PSMA3, HIPK2, FGF7, TREX1, CCN1, ORM1, PKD2, CD36, TMED3, DCT, PSMA1, VPS35, RELA, SLC44A2, CPN1, GTF2H4, FPR2, UCP2, FGF20, MAPK3, CD58, COX4I1, TSN, EGFR, METTL3, NFE2L2, APC2, DVL1, MIEF2, BHLHE40, EFR3A, IGLL5, SULF2, OPHN1, FAF1, DOK5, ZNF222, AREG, SPSB1, STAT2, PSMA8, PTPRJ, RPS13, SPTLC2, EEA1, RLIM, MEF2C, LLGL2, CD55, ITGB1, HLA-DPB1, KLF2, PPP2R2B, ATP9B, SLC25A33, DUSP29, HTR3A, AKR1B1, FOXA1, ERLEC1, MND1, ROR1, LDLRAP1, KLHL41, PLEK, CTSH, CXCL11, FOS, GRN, RHOT2, NLRP6, CDC73, PLCB3, RAD9B, PTGER1, PPP3CC, RNF20, GPNMB, PGM3, CPSF7, SYNGR3, PSMD12, FBP1, GOLPH3, P2RY12, BMP7, SPTA1, ALDOA, KBTBD7, PRDM16, BMP2, ATP6V0C, PYGB, CD74, KCNH2, STUB1, NDUFA6, SKIL, IFNB1, NUDT5, DRC4, TMCC3, SLC8A3, CCL17, GPER1, RILPL1, PDCD4, POLE2, PDGFRB, CDC45, OTUD7B, IQGAP1, RAB34, RPL18A, MRS2, TGFBI, SYT11, NOG, B3GNT3, PARP3, SZT2, SLC17A8, ARF1, S100A4, CDKN1B, KCNJ4, CCR5, GPSM2, RPS4X, YWHAG, PLD6, HAO2, STK4, SRC, CASP5, WBP11, SIPA1L1, RPS6KB1, DYNLT2B, WNT4, RILPL2, SLC8B1, KIT, STAT1, TBX2, PSMB1, MOCS1, ZNF202, CTNNB1, MC2R, DAB2IP, PDCD1LG2, GOSR2, ATAD2, PHLPP1, ATP5PF, CTDSP2, WNT8A, CLTB, MCOLN1, NTRK3, HDDC2, PRKAG1, LAMTOR1, PLCB1, SOD1, GHRL, HYAL2, PARP4, FLT1, MYO1G, CCND1, PRELP, SAP18, RARA, NCAM1, ADRA2A, CAVIN3, RIDA, F2R

Column: DataSheet_1.xlsx-Supplementary_file_1-Unnamed_115
Caption: R-packages limma (28) and clusterProfiler (29) respectively. The gene set libraries for GSEA ( **Supplementary File 1**)  Gene set library for GSEA  Click here for additional data file
Genes (362): THY1, LMO3, NPY, PSMA5, TTN, PTPRU, SNRPA, GHRH, WHAMM, OR4C46, PPARA, CDC25C, RPL18A, CPLANE2, CECR2, GRM5, NDUFA8, RAC1, HBEGF, DVL1, CDKN1B, HCRTR2, IFNGR2, TMED4, UBE2V2, TGFB2, SERTAD3, PSMB2, ATP2B4, MCF2L, CHERP, BTG4, SIRT1, PER2, TRAFD1, NDUFB2, GSTP1, CCNE1, WDR36, PIGR, RPL13A, CHRM1, LOXL2, IMPDH1, UBA52, CTNNB1, ERBB4, HDAC1, KDM8, RNF139, NRXN2, CCL18, TSGA10IP, CSNK1A1L, RPS10, ATP6V0B, STAT2, DHX8, SMG9, MMP14, RBMX, NOS1, TRMT61B, PSAP, AEBP2, SLC32A1, SQSTM1, ODC1, SPP1, FGF8, TAF1, ADAM8, APBA2, DFFA, NR2C1, CLN3, AGR2, RNF135, GUCA1B, WNT2, WDR91, KIF14, HNRNPH2, DCN, CTSD, BIRC6, ZDHHC21, ERBB2, HSPB1, POLE3, GPER1, HIP1, DEFB123, PSMD14, SOD2, TRAPPC11, SEMA4D, HRG, FCER1A, H2AC21, GIT2, MAP3K8, CCT2, PSMB8, GDF11, IKBKB, IFNG, CRTC3, CXCL11, FLT3, CXADR, COPS8, HTR2B, NEDD8, AURKB, SNTB1, MDM2, NRBP1, WNT6, APEX1, ARRB2, LIAS, FCHO1, RECK, CCL3, TMED2, CTSV, PRKN, PPM1A, ZNF221, PSMA1, NDST3, SLC22A23, SMG7, FOXJ1, CLDN4, PTER, EN1, MLX, CLTB, KLHL24, TAOK1, CDKN1C, SYVN1, CXCR4, WDR1, SAA1, STAMBP, PDZD11, LGI1, TBC1D10B, CXCL10, GRK2, FHL2, MAP3K20, RPS3, HSPD1, GPHB5, RAP1A, TNIP1, ALPI, DYNC1I1, MFN2, AIF1, RAB11B, SHH, SRF, PSMA6, ARFRP1, MBD4, TRAF4, DDR2, DKKL1, DUSP11, BID, STAT1, HAUS6, WAS, PPP2R2A, TARDBP, ITPR1, SEC61G, MIEF1, TMEM108, SDHAF2, SULF1, SBK1, RPL36, UQCRQ, TCHP, ZNF335, ATP5MF, RAB35, FBXO5, NLRP12, VRK3, TBC1D12, CDKN1A, MAPK3, F2R, CBR4, RGS16, ZNF595, CSF1, TIMP1, PRKRIP1, SLC44A3, TEKT2, MYOC, LEFTY2, POMK, NMD3, MARVELD3, MLF1, RPA3, CIPC, PLCB1, CD46, ARHGDIB, MEF2C, SORT1, TRIM32, GSK3B, NT5E, OR5D14, UTP6, TRPM7, DOK6, NCF1, GCNT4, MS4A2, UTP14C, PDGFRB, WNT11, PSMB5, UBE2N, LPIN3, PTPN2, ABLIM1, ERCC5, VMP1, LIMS1, SLC28A2, NOS3, SUMO4, NCS1, SNRPA1, SPTLC3, RBMY1C, KIF26A, SLC17A6, PIK3R5, ING4, GRIK2, KLK8, ITCH, GAD1, JAK2, MAOA, ST7L, RPS3A, MAPK8, CCRL2, ROCK1, PLXNB1, FKBP1A, WIPF1, TIPE1, ZDHHC24, SRC, SLF1, RPL7A, MDFI, ADCYAP1, MLH3, RGMA, SLC30A3, SLC9A1, FRK, GTF2E1, SERPINB2, PSMA2, PLOD2, ADIPOQ, PIK3R2, PAIP1, UGT1A9, NPAS3, YTHDC1, NTRK3, CHI3L1, D2HGDH, COL6A6, SULF2, CDIPT, SORBS1, WTIP, ATP9A, EPHB2, NQO1, KIAA1958, ANKRD49, ZBTB18, PPP2R2D, PAK4, IFI44L, PLAGL1, ITK, LIMD1, BIN1, PSMB7, SEMA3F, RAB13, PLCB4, CIB1, CA10, TIMM13, TTC5, EEF1E1, ZNF239, SIDT1, CLEC7A, FLCN, TLR3, MAP2K1, NOC4L, PLN, APOC3, PTPN9, DSCAM, RIOK1, SUPT4H1, ATP5PO, ARHGEF5, TCTN1, C1R, YTHDF1, MRE11, NDUFA6, LAMTOR3, MAPK1, P2RY11, NOS2, HELLS, MRPL43, PLPPR1, CD55, DDX3X, PSMD10, HSP90B1, CAMK2D, ADRA1D, MTDH, CASP9, PPIL3, CPOX, PTAFR, FLT3LG, PTPN6, ALS2, HCLS1, RPS15A

Column: DataSheet_1.xlsx-Supplementary_file_1-Unnamed_116
Caption: R-packages limma (28) and clusterProfiler (29) respectively. The gene set libraries for GSEA ( **Supplementary File 1**)  Gene set library for GSEA  Click here for additional data file
Genes (351): NRAS, ING5, FADS1, AARS1, MYLK2, ITPR2, IKBKG, SNX12, P2RX4, SUZ12, RAC2, MADD, SULF1, PCDHB16, PARK7, TMED3, TAF9, ALDOA, ZCCHC18, PKN1, B3GNT2, WRN, NLRP14, NIBAN2, ZNF230, SAR1B, MAPK3, LRRK2, ATP5IF1, ZNF358, SUMO3, PTPRO, ROCK1, ITK, WNT9B, BAHD1, MAP3K5, INHBA, DVL1, ITPR1, EPHB4, SDCBP2, RIOK2, TBX1, RAB1A, PHLPP1, MAP2K6, HRAS, WNT5B, DAB2IP, GOT2, MGMT, PSMB8, SRC, PSMB6, PIK3AP1, TFB1M, LRFN2, SKOR1, CDNF, IL17A, CD36, FGF9, M6PR, ECT2, FOXO1, UTP25, PRKAG1, GSR, CNTN6, LARGE2, EIF4A3, USP8, CXCL12, BLZF1, ADM, SERPINB10, ACAN, SHH, ING4, DRD2, IMPDH2, SEC61B, SLMAP, NDUFA13, GPR35, MFF, AP4S1, KDM1A, PPARA, PSMA2, ZNFX1, ZBTB46, GPR65, EBF4, SYT10, WDR18, INSL6, TBC1D13, TAF13, YPEL1, TMEM132C, PLEK, GTF2E2, BTG2, RSPO1, IL6ST, PNRC1, PSCA, SEMA4D, RAPGEF6, LAMTOR2, HIPK2, CXCL8, TRIB1, SOCS3, SPATA32, RPL7A, DDR1, CRLF2, IRGM, CTSK, RAE1, HAUS1, MRPL28, METTL3, NPM1, NPHP3, BIRC2, WASL, UTP4, CLN3, APOC2, MRPL36, SAV1, CD55, CLASP1, MAP3K1, PSMA3, ADIPOQ, RPS6KA3, RAB8A, RAF1, CASP8, RNF125, WNT11, CNOT9, CLTA, HOXD9, TBC1D10C, GYS1, DCTN3, RAPGEF2, POLE4, GDF15, DBF4, PLCB1, ADRB3, SMPD2, DERL1, BCL2L13, NRP1, TP53TG5, SEL1L, ACVR1B, F3, WIPF1, RPS27A, FOXO3, DAB2, GIT1, MAP3K3, PARP2, ARHGAP8, PDGFRA, SLC25A33, ABHD3, CTSC, PSMA7, NSMCE1, KIF13B, KRAS, TRAPPC10, RPS10-NUDT3, CD40LG, PPP2R2C, PHIP, GSTO2, RAB11A, UBE2N, RAP1GAP, CPSF7, DMBT1, IRAK2, AMD1, PPP1CC, APBA1, IL37, CCN2, DENND5A, WNT3, UBA52, DCDC2, STK33, NTRK1, OR2D3, SPSB4, MELK, NOS3, ITGAV, CXCL3, MAP2K1, MRPL41, RND3, KCNJ3, BIRC7, EP300, FAS, PROX1, CDK1, MPV17, PDE8A, TIPE2, THPO, CACUL1, ZDHHC6, FCER1G, CTCF, GSK3B, PRICKLE1, RAMP1, ZNF45, ROBO2, GTF2H5, UBQLN2, MYH10, OR4C45, YWHAB, SGSM2, ATP5MC3, AHSG, MAP1LC3A, STAT1, MEF2A, FKBP1B, HSP90AB1, EGFR, UBE2E1, KLHL9, CDKN1C, FBXW7, CCND1, DMTN, IKBKB, DVL3, F2RL3, SDC3, CCL17, CCL13, RPL39, POMC, TIMP3, LAT, FMN2, MAPK1, GUSB, CLDN9, APC2, IGLL1, PTEN, RAMP2, PRKG1, ITGB3, AP1G1, PHLPP2, ANGPTL4, CDKN2D, RPL38, ZBTB14, MARVELD2, HBEGF, RIPK1, CD3G, STAT2, DHX9, PAX3, ADRB2, TMEM64, EPS15, NDUFA5, CAB39, JAK1, P2RX6, TRAF7, RELA, TRAF1, RTF1, LMX1B, ROR1, BECN1, HMGB1, MTDH, EFR3B, FOXO4, MTOR, CCL5, PSMD13, SRSF3, P2RY1, KIF13A, CTSL, ADAM8, ERBB4, MZB1, C1S, PYGB, SIRT2, PTPN7, OTUD7A, L3MBTL1, NLRP11, GPD2, CAT, RP9, CHRM2, SNRPB, MEF2C, RANBP3L, NLRP3, SLN, OTX2, BOLA3, SLC27A2, AGRN, CDH6, PCSK6, GPR37, NEK10, SPTBN5, FBXW11, TNFSF13B, SRSF1, H2AZ1, PSMB5, GM2A, FXR2, COL18A1, NOP53, ERC1, ADCYAP1, MRPL27

Column: DataSheet_1.xlsx-Supplementary_file_1-Unnamed_117
Caption: R-packages limma (28) and clusterProfiler (29) respectively. The gene set libraries for GSEA ( **Supplementary File 1**)  Gene set library for GSEA  Click here for additional data file
Genes (347): LAYN, CCL8, URI1, PPARG, SRSF9, OLFM4, PLXNB1, CHMP4B, SDC4, RPS11, TNFRSF10D, HDAC1, MSTO1, TMED2, COX5B, DDX47, MAPK1, TMED1, PSMB5, CHN1, TMPRSS4, TNF, RASA1, CCDC22, VMP1, HMGN5, PKN3, FABP1, TBX1, NT5E, SEC61G, MRPS2, ADAMTS7, FKBP2, LAMTOR1, ABL2, NRF1, CCL15, FER, ROCK1, TRIM28, NLRP12, HEXB, MRPS16, UBTF, PTAFR, SH2B1, NTRK1, PPP1R14A, PCSK5, PARP1, MRPL24, CCL17, ZNF235, PRPF31, NLRP10, P2RY12, LTF, CXCL6, MMP12, PDCD4, RAB11A, MBD1, AP4E1, ACVR1C, RAMP1, CX3CL1, CRTC1, CELF2, CPSF2, BIRC3, MADCAM1, NRAS, IL2RA, ACTC1, SLC4A1, FLT3LG, RAP1B, AP1M2, HBEGF, MOCS2, RBMX, ERBB2, ERCC2, ARHGEF7, GLMN, SPSB3, CLEC7A, SGPP2, F11, ZNF420, HOXA11, STK3, GSK3B, ADGRB1, CAMK2G, DGKQ, SSR1, SERPINB3, MAP2, PRKN, PPP3CA, SSTR2, UTP3, IL17F, BET1L, SOCS4, OR2D2, RELA, ZFYVE27, CD63, PSMB3, PLPPR2, PSMB8, SKOR2, PIK3CD, TRIM44, HIBCH, ARHGEF39, ATP2B1, GSX1, HIP1, DDIT4, CHUK, SOS1, DDB1, KCNQ1, PSMA6, RNF122, PDCD1, CCDC8, FBP2, HRAS, DHCR7, YAE1, ADCYAP1, PIK3R3, NPM2, PINK1, HDGFL2, FGF21, PSMA1, LRRC4, EFS, THY1, SEMA4D, CTSZ, PPARA, AIM2, WNT7A, BLM, IKBKB, ITGB3, PSMB6, CAMKK2, ITCH, CD46, RAB6A, CXCR2, BCL2L14, ENPP1, H2AC13, ANXA8, ADRA1B, CAMK1, RALGDS, BOP1, RAPGEF1, ITGAV, RAC1, SAP30, GABRG2, CASP1, KRAS, ETV6, SH3GLB2, ITPR3, TUBB4B, PCDHB15, MAP3K4, CIPC, ZMYND8, BRPF3, SMPD2, CCND3, PHLDA2, LRFN1, BECN1, CELSR1, SPTBN1, PAK3, PSMA8, LYZL4, MECP2, EXO1, RYR2, IGLL1, CXCL13, PTK2B, CAPG, FOXO1, PURA, JAK2, B4GALT7, PARP9, TEX101, SRC, MED16, PARP2, TP53, SENP7, HCN1, SLC17A7, RAC3, RPS6KA2, RPS15A, MKNK1, PSMA4, B4GALT1, NR1H3, BASP1, BORCS6, SOD1, ROBO1, OLFM1, DVL1, SNRPB, MAP3K2, LAT, AKAP13, GRIN1, RPS10, TMSB4X, MAPKAPK3, TRAFD1, CD40, CDKN1A, TENM1, TBC1D16, PARP3, DBF4, EDARADD, INS, GGTLC3, ANXA7, TLE5, IL6ST, BNIP3, CLN5, TAF7, NOS1, COL16A1, CCL11, SYP, AGO4, COXFA4, STAT1, SRSF4, GPNMB, FOS, FYN, CHD8, TIE1, PHLPP2, WNT4, KARS1, EIF4A2, NEDD8, NTRK3, MME, HAS3, ITK, HSP90AB1, PPP2CB, BTG1, WIPF1, INTS13, QSOX1, TIRAP, PRICKLE2, NDUFA7, CD86, RPA1, EIF4H, SLC1A5, SLC44A1, MOG, DPH6, RPS6KB1, MCU, MEF2C, ZBTB16, HYAL1, PTGER2, ASPH, HHEX, SERP2, CDC123, CACUL1, GRIK3, GRM5, RGN, FLNB, STAT3, PDGFRA, APBA3, TERT, SGSM1, PTCD2, WIPF2, NDUFA9, CASP9, RAMP2, TSPO, ERN1, CD44, EGFR, ILF3, ATP10D, SMPD1, CGNL1, PLCB2, FGR, NEUROD1, DCP2, UTP6, FLCN, RIPK1, THPO, SULF2, TMEM132E, CLTB, PDE5A, UBE2N, MAP1LC3C, F13A1, FXR1, RPS6KB2, IDH2, RAF1, TRIM27, ROPN1B, ZBTB18, MED17, PSMD12, BMP15, OR5AN1

Column: DataSheet_1.xlsx-Supplementary_file_1-Unnamed_118
Caption: R-packages limma (28) and clusterProfiler (29) respectively. The gene set libraries for GSEA ( **Supplementary File 1**)  Gene set library for GSEA  Click here for additional data file
Genes (353): GID4, AJUBA, EFR3A, S100A9, RAC2, DSPP, USP8, TNFRSF10C, FBH1, GSTP1, YWHAH, PIK3CD, NCKAP1, MRPS17, NR1H3, OR5T1, RAC1, VWA1, GLI3, GSN, MAPK3, HTT, ING3, PSMB4, MRPL27, SEC61B, MYH11, VCL, SIGIRR, GALK2, NDUFA6, SLC4A2, GCNT2, PAK6, NR1I2, ITGB3, ADRB3, PTPRJ, RAB23, MAP3K8, MIB1, SOS1, H2AX, TCAP, CD36, DDB2, COPS2, CLDN8, RPS6KB1, FOXC1, NOS3, SKOR1, H1-5, PSMA5, HMG20B, FGA, DYNLL1, ATP5PF, PIK3CG, TBX1, CDC25B, IL17D, GBA1, STAT3, CACNG2, RPL38, PF4, TAF1, SMPD1, PARP3, RANBP2, SRSF2, EEF2KMT, TAF11, VDAC3, PSMA3, PROZ, TEKT3, GSTO1, CCL16, WIPF2, CHUK, MKNK2, BTG3, NRP1, GCK, PSMB5, PSMA8, CASP8, PLEKHG5, RBPJL, S100A6, SF3A1, GOSR1, BRMS1, WNT7B, SEMA4G, RNF187, ATP7A, IVNS1ABP, LAIR2, OR5J2, NSD2, DUSP15, ACHE, ATXN1, TMEM229A, TCF7L2, RACK1, RND1, PSMB7, AGO2, HNRNPAB, NRXN1, SLC22A13, NDUFA8, ADD2, DAB2IP, TICAM1, CPSF1, DRD3, GRIN1, ARHGAP9, VPS35, LARGE1, DEFB121, IFNGR1, PTGER3, CXCL5, RAF1, KNTC1, TBC1D3L, PLIN2, SNX12, PAK1, PTEN, TAF6, TUBB4B, PLA2G12A, CELF2, SERPINB10, MTMR14, ERI1, ITGA2B, CD40LG, BBC3, UTP4, CCND3, WNT7A, MAPKAPK2, SERTAD2, KCNC2, SCNN1A, POLD1, DDRGK1, FRZB, CDC34, FOXS1, XPO5, YWHAE, RPS14, LRRK2, PCDHB14, YTHDF3, AGR3, SNX8, TYRO3, JAK2, TOR1AIP2, LAMP2, CAMK1G, CDH2, ENPP2, ISCU, DVL2, FNIP1, DAD1, NDUFA3, PTK2B, THOC2, CDKN2A, ZFYVE27, BRMS1L, RUVBL1, ZFAND6, MAD2L1, ABCG4, PPT2, SSR2, HSP90AB1, APH1B, SRR, HYAL1, RYK, PKN2, NOS2, DUSP19, CCL5, NKAP, DHCR7, RABGAP1, RRP1B, GCA, TGFB3, ALOX15, DVL1, SH2D7, NOS1, ARRB2, ASPN, TIMP1, PLA2G1B, PTGER2, MRPS7, NEDD4, IAPP, SEC22C, PSMB6, ATRN, SPP1, TBC1D17, TLR6, OXA1L, PPM1M, MAP3K7, CD177, NDUFV3, ZNF540, NR2C2, SLC1A1, CAPN5, UBE2D3, EIF3D, CXCL2, NOP2, KRAS, SYNPO, HCN3, MAP7, BNIP3L, ANKRD50, SUCNR1, BUB1, CCPG1, RPS6KA1, GYS2, ZNF461, NOG, TRIM9, RASGRF1, KIT, TMED1, ZNF35, KRT31, CSF3R, MAP6, GUCY1A1, INS, DDB1, SLC25A24, IRAK1, EMD, CHD1L, FMN2, DCX, PRAME, F2RL2, CSF1, SKI, PTGER4, PSMB3, CLTA, LMTK2, HRAS, SLC17A8, TGFBR2, CCL14, MAP4K1, GGTLC2, FAS, RAD50, TVP23A, PYCARD, KHDRBS1, SPTBN2, RAMP2, PIK3R2, PSMB8, CTSS, WNT3A, GCH1, METRNL, ERBB2, SHC3, GHR, GYS1, ATXN2, ZBTB17, CABS1, CRTC2, AP2A1, HEY2, SYMPK, LCP2, PSMD11, POMC, SYK, HDAC5, MTOR, MFF, ADRA1A, LAMA5, F10, PTH, ADRB1, RPS27A, ADIPOQ, ZDHHC7, TNK1, TAP2, HNRNPH3, CCNE2, CBY3, ZDHHC6, DCTN2, PRPS2, CCL19, FES, SNRNP27, EIF4G1, TIMM10, CD44, CDKN1A, AHR, CDKN1B, RHOT2, FGF19, ITGB1, ZNF234, CCL7, PLCB2, MYLK3, ZBTB16, BHLHE40, TUBB4A, PELI3, BTG4, FKBP5, TMSB15B, TAF5L, MEF2C, ZNF350, CDKN3
